Gene lists read by software from the paper's tables and supplementary files (Rummagene). Names were converted to human gene symbols, whatever the organism studied; row order is not kept.

Genes (5): ABCG2, SLC47A1, SLC15A2, ABCC1, ABCC4
Column: ijms-20-04825.nxml--mRNA_vs_Protein
Caption: shown for BCRP. The remaining transporters did not demonstrate significant mRNA expression/protein abundance correlations (**Table 1**)  Correlation between mRNA and protein level of ABC and SLC transporters in the human parotid salivary gland. Correlation coefficients were assessed using the Spearman’s rank test. Bold font indicates p value < 0.05ABCC1ABCC4ABCG2PEPT2OCT3MATE1Na+/K+ATPase

Paper: PMC6801960
